Paper: PMC11982252
Source: Rummagene, which extracts columns of genes from supplementary tables. Genes are given as human symbols even where the study used another organism, and not in the table's order.

Column: 44321_2025_Article_210.nxml-Table_1-Proteins
Genes (97): ERN1, STAT3, NODAL, EPB41L5, PTPN11, ZEB2, ADAM17, EPHA2, NOTCH4, TNC, ITGB4, KDM5B, LOXL3, KRAS, PROX1, GLI1, HDAC2, PAX2, PTK2, JUN, NR2C2, EFNB2, ITGB3, MAD2L2, TERT, NRP2, GPI, ITGA3, HRG, CDC42, DAB2, STAT1, HDAC1, JAG1, PRKCA, PIK3CA, CCND1, PAK1, CARD10, TRIM28, IRF6, ANXA1, SRC, ROCK2, HRAS, PLXND1, LRG1, FGF9, FOXM1, BMP2, EZH2, IGF1, ID1, ITGA2, SERPINF1, JUNB, HBEGF, ROCK1, DDX5, FGFR2, TWIST2, ITCH, FLT1, IL6, ERBB2, HSPB1, ELL3, NR2F2, XBP1, CEBPB, MMP1, PIK3R3, HNRNPAB, TIAM1, FERMT1, BMP4, TWIST1, MTOR, STAT5A, MAP4K4, GPC3, ZEB1, YAP1, SHC1, SMAD4, FZD2, FN1, MAP3K7, SKP1, IL4, CXCL13, CEACAM1, MYC, EP300, LGR5, LEF1, MAP3K3
